Paper: PMC9708595 (part 13 of 25)
Source: Rummagene, which extracts columns of genes from supplementary tables. Genes are given as human symbols even where the study used another organism, and not in the table's order.

Column: 41380_2022_1621_MOESM2_ESM.xlsx-S1-gene_sets-interneurons
Caption: All **1**  Supplementary tables
Genes (1592): FUT9, APP, CCDC92, PCDHA10, LMOD3, UPRT, PITPNM3, DNER, NAP1L5, PDE6C, CCN4, PPARGC1B, FAIM2, ANKRD34A, SLA, LAMP5, PDE4A, C8orf82, KCNAB1, RCHY1, GRIP1, RXRA, CYTH3, HPN, GDE1, TRIM62, FAM43B, ANKH, PCDHA13, STK24, MAP1A, VWC2, NFIX, WDR59, SLC9A6, SNX7, PXK, MMP17, SLC60A1, TTBK2, PCBP3, KLHL8, PPP2R1A, NAP1L2, GAN, SYN1, SLC45A1, METTL8, TCAP, ERRFI1, RASGRF2, CERK, GNG4, FFAR1, SPIRE1, C3orf80, LANCL2, SRM, FGF1, PCDH8, SYNPR, ATP6AP1, COX6A1, LRRFIP1, TRIM42, KCNMB2, SMIM12, TMEM151B, HECW2, RRAGB, NEK7, NIPAL2, COLEC11, IRF6, AGTPBP1, CCL17, CCDC92B, OPRD1, FLRT1, ADGRD1, PPARG, CCDC149, OXLD1, ZNF385B, TMEM38A, FBXO41, MEGF10, SLC17A8, ZNF346, ARRB1, MYPOP, KLHL14, TRMT44, HR, UBASH3B, RSPO4, PRPS2, MYH13, MAGI3, UCK2, TEKTIP1, KRT81, INPP4B, MDH2, CITED2, NKRF, SRXN1, BCKDHB, SCN8A, COX11, CYCS, ARNT2, PEBP1, NTN4, MARK4, SEMA3E, ABAT, GPR3, ZBTB16, HOMER2, NR1H4, ZHX3, SLC4A10, SLC25A16, FBXO9, COQ5, HCFC1R1, HDAC5, THY1, NR2E1, INAFM1, N4BP3, PRKCE, STOML3, HTR2C, CAV3, VDAC1, GOT1, VDR, SERPINI1, DOCK3, KRT73, RIMBP2, FSTL5, ZSCAN25, LRRC24, NPPC, TNIP2, DYNLT3, SLC30A3, ZNF112, SNX25, TP53INP2, OR2M3, INPP5J, GNAO1, TRIB3, PCNX4, SLCO1B3, BTN2A2, BCAS3, SYTL5, STRIP2, RTN3, CD96, NR3C2, MDH1, DLAT, SNCB, PLA2G4E, FKBP1B, ADAMTS17, PGK2, SP9, TMEM196, ALOX15B, MPPED1, NDUFB8, PLEKHB2, DLGAP2, METTL26, ZMAT5, XXYLT1, GNL3L, MRM1, SUSD4, OSBPL8, TSPYL4, SLC5A6, ZDHHC5, SLC39A13, PLCH2, CALCB, FAM171B, RCAN2, COXFA4, IL1R2, TREH, STAC2, GAS7, TRPC4, TKTL1, SNX31, ATG9B, SEC14L1, ZDHHC22, COXFA4L2, RNF14, RNF123, ARL14, DFFA, HNMT, BABAM1, KCNC3, TSPAN7, SH3PXD2A, FMN1, NPAS3, LRRC4, SLC44A5, FGF18, ABCG4, ALDOA, AMIGO1, PRAF2, OCEL1, NFIB, HYKK, ATP6V0A1, EYA1, TMEM106B, PIGW, BLTP2, SLC6A14, ADCY1, STK38L, EGLN3, ENHO, HAGHL, PSMB11, MESP1, RARRES1, PRKCA, PLD5, RAB3GAP2, DUSP28, CLIP4, ASPNAT, MAP3K13, SMIM17, FRMD7, CLDN6, EMC9, STAMBPL1, PPM1H, CACNG2, ISM1, NECAB2, PRMT8, GUCA2A, CXCL6, SPATS2L, CLNK, CHCHD10, TGFB3, PLPPR1, ADCY3, PCDHAC1, ADCYAP1R1, CPEB3, DHX32, AHCYL2, XK, MEI1, MAFB, NDUFAF5, ADGRA1, SLC35G2, BMPER, SHISA8, MKRN2OS, FKBP6, SLC7A14, SCAMP5, ZFR2, CRADD, CCDC152, CSDC2, TRPC5, HIVEP3, OGFRL1, HAPLN4, GGACT, PNOC, RERG, TMEM132B, GDA, TYMP, HNRNPH2, NMBR, C11orf96, TRNP1, BCAT1, QRSL1, PHF20L1, CNTNAP2, IL17D, OPN4, DLX5, ALK, AZIN1, UNG, GASK1B, MANSC1, LNX1, NT5DC3, KCNAB3, RSPH6A, SLC1A1, YPEL4, NMNAT2, NXPH1, AKAP19, ADPRHL1, KRT13, GALNTL6, PCLO, MAPK10, RNF208, RPRD1A, SNX21, ATP2A2, GP5, STX1B, KCNA6, SCRT1, KCNK9, GRIK1, GABRG3, ZMAT3, LRRC8B, EQTN, DNM3, TAC3, GNG3, UQCRFS1, RASEF, PDK3, ERBB4, SLC3A1, GLRB, GID4, MYPN, FAM229A, RXFP1, APLP2, RNASEK, TSHZ3, PTPA, NDUFA9, HDHD3, RGS10, ATP5MC3, TRPC6, CCNH, RFXAP, MYH1, OLFM2, SH3BP5L, GFRAL, RBP4, PDXK, CRLF1, XKR4, SCO2, ENO2, RELL2, KCNQ4, MANEAL, NHS, ABCD2, SPOCK3, KLHL11, MBD3L1, COX14, SPATS2, CYP19A1, RMND1, FABP3, SYT2, GRM1, HSPB6, CORO2B, RBMS3, DNAJC5, PRDX5, ZBTB4, NNMT, IL20RA, KIAA1217, WIF1, ADAMTS15, PLS3, FAM163B, SLC25A44, AANAT, TRAPPC2, HSBP1L1, SNURF, KCNH1, CNIH3, KCTD12, HCN1, NAPA, KCNH2, GGCT, PINK1, SCGN, TLL1, ID2, SLC23A2, PRSS23, MYL6B, KSR1, ADRB1, MGST3, GRIK2, RAG2, SORL1, PHOSPHO1, PACSIN1, TAFA2, CHCHD7, HES3, ISCU, FBXO33, SLC25A11, MPDZ, NT5C1A, RPUSD1, GNAI1, SLC36A4, CHRNA7, RORA, DIPK1C, LMO2, OGDHL, ACTRT3, KCNC4, KIF1A, CNTNAP1, KCNC2, PCDHAC2, TBC1D30, PCDHB2, KCNAB2, C1QTNF4, CLCN3, TMEM25, TSPAN3, TTLL11, PGF, WT1, PCDHA1, EIF5A2, FGD3, COX5A, HTR3B, PEX5, ME3, AUH, TCEA2, AGMAT, RIPPLY2, GRIN3A, CDK15, PDHB, KCTD21, AKAIN1, SLC17A4, ABHD8, CLRN2, CPNE5, EXOC3L1, RGS7BP, GRXCR2, UBE2J1, IGIP, DLST, LTB, RAB3A, ASB18, GPATCH2L, GFPT2, KRT40, FN3KRP, AMPH, NEB, NETO2, RBM20, DNAJC27, NXPE3, SFRP4, RAB39B, ANKRD45, CDC42EP5, TPI1, ABTB3, FAM174A, ZNF583, PTPRM, AARS1, COL24A1, MGLL, CADM2, TCF25, HDAC9, SLC2A6, EHD3, CAP1, NDRG3, HROB, CACNB4, PTGS1, FADS6, TRIM32, GABRD, RAD23A, PARVA, OPN1LW, NXPH2, PARM1, KGD4, LEFTY2, PTPN4, ADAMTS8, HAGH, PGK1, ADRA1A, ROBO2, CHSY3, ALDH5A1, DUSP10, DLX2, NT5M, C6orf47, NIPAL3, RAD21L1, EME2, OSGIN2, OR8K5, ANXA7, STXBP5, PCDHA6, RAB27A, WNT16, SUCLA2, DLGAP1, CLEC2L, MYADML2, TIPE3, AK1, DAND5, KCNJ3, MRPS24, NDUFAF1, RAB11FIP5, LDHB, PDHA1, RAPGEF4, TRMT2B, PDHX, PANX2, TMEM116, CBLN2, MCTP2, RUNX2, ARHGEF6, ZEB2, DIRAS1, KCTD6, GDF10, FASTKD1, ATF5, VSTM2A, ARHGEF11, COX18, ARMCX3, VAMP2, CCNE1, UNC119, NRG4, HPSE, GSTO1, METTL5, BTBD1, GABARAPL1, BMP3, HPF1, ASB13, ANKRD7, GRINA, PTPRE, MAMSTR, SLC35F1, MPC1, SLC25A3, GPR162, ATP6V1E1, CACNG7, IGSF11, POPDC3, IGF1, ARX, HHIPL1, PCSK1N, RNF11, TMEM202, ATP5PF, ELFN1, CCNI, KISS1R, UQCRC1, FUOM, CREG1, NRIP2, MLIP, SCX, PPIP5K1, CERS6, DYM, EPB41L1, MME, KCNA3, HTATIP2, RCAN3, KCNG4, SNTG1, EIF1AD, LRATD1, ZMAT4, LRRTM4, MTO1, YWHAB, TMEM170B, CETN1, TM6SF1, SCG5, AHR, UBL7, SIRT3, MKX, TUSC2, GABRB2, YARS1, CUEDC2, DMAC2L, SP8, CCDC158, GPR52, TUBA4A, HES7, REPS2, SPTSSB, ZNF385A, STEAP2, FAM163A, SIAH3, PSMA8, GPNMB, MICAL2, CHPF, TMEM267, TAF4B, RNF128, SLC25A33, GLS2, MOXD1, SYNGR1, MYO16, C12orf43, CDK14, MICU3, COX8A, ATP6V1A, TMEM132E, DNAJC6, ARHGEF4, PLCXD2, QPCT, UFSP2, TMEM127, APBB1IP, ZNF541, SCN1B, LANCL3, DNAJB4, ASPH, TMEM240, CARD11, KCNJ9, CEP170B, RGSL1, UST, RNF144B, STOML1, PPP3R2, KCNA10, CLTB, PGBD5, MCF2, LATS2, PANK1, C16orf90, NECAB1, CACNB2, EGFR, DISP3, PKNOX2, EEF1A2, BPIFB6, UBOX5, NARS1, SYT1, AQP5, NTMT2, P2RY1, TMEM160, B4GALNT2, SLC22A7, UCHL5, COPS7A, USP28, SLC12A6, THRSP, BLVRA, CLSTN3, GRIN2D, TBC1D25, ADAMTSL5, ATP6V0C, HERC3, CAMK1G, GLRX, RPP25, ST6GALNAC4, CRH, VLDLR, CLRN1, HSD17B2, ATOH7, NACC2, NDUFV1, JAM2, HRH3, RND2, IDH3A, NPY, IDH3B, SLC16A8, ERICH5, SLC12A5, NCEH1, DOK7, P3H2, CACNA2D3, PSMB10, RNF157, GAD2, DSCAML1, DMRT2, LRRC17, ACOXL, FGF9, FLT3, MAGEA10, MYH8, GPR158, MBLAC2, SLC38A1, ACBD4, PHYHIPL, ATPAF1, SYCE2, ATP6AP2, SORBS1, SLC4A8, SNAP25, VSIG8, KLF14, KRT222, YWHAG, ASIC4, CAMK2G, TANGO2, DLG2, FBXL8, EDIL3, KLHL33, SPRN, ASNS, RNF148, NDRG4, THRB, NPY1R, CKMT2, SLC6A1, CRISPLD1, KLC1, SV2A, LRP11, WASF3, PDZK1, SLC24A3, USP13, RASSF5, NAPB, NAA60, NMT2, RELT, NGF, FRMD5, MRPS2, TRIM37, MAF, KCNIP1, ABCA5, MAGEB16, DIPK1B, ARHGEF37, ST8SIA5, ATP6V1C1, ATG4D, NTRK2, TGFB2, KLHDC3, CFD, AKR1C3, SOD2, SYPL2, KCNA1, TLE2, LARS2, ATG7, ANKRD1, LRRTM3, TMEM132C, SPP2, TTC39B, MEF2C, KLHL38, GPR63, PRKAA2, DLX6, TRADD, GPR176, MYL11, KIAA0513, CAPS2, PCDH20, ANKRD34C, DOCK11, DPYS, TNFSF13B, BLOC1S3, DEPTOR, EEF1AKMT1, CNTNAP4, BCL2L11, ADAM22, SHFL, CDK16, RASL11A, GNG13, ARHGAP24, TTC7B, MAP3K9, RUSC1, TUBA8, B3GALT4, LOXL4, SLC6A7, CIMAP2, SCGB1A1, HLA-DOB, TNNT1, PDZD7, CCK, CRHBP, LYNX1, HSF4, SHISA6, PLEKHD1, KCNA2, GGT7, PPARGC1A, CLTC, BCAR3, TOMM40, CCDC136, RGS17, SLC2A13, DHRS7C, SH3RF3, LUZP2, RAG1, PTPN22, ALG2, PRXL2A, RAB3B, DDX19B, GABRR1, SPATA3, SLC35G1, MTRES1, JADE2, HTR3A, ENTPD3, PIP5KL1, COQ9, MBTPS2, HENMT1, VAX2, NDUFS3, MTRF1L, ENDOD1, CABP2, SYT3, CRYL1, DLC1, NAB2, AKAP5, HAUS4, DUSP23, PTCHD4, ADARB1, SCOC, PURG, KLRG1, PTP4A3, ABHD6, SLC25A46, SLCO3A1, SLC2A3, GRHL3, PCDHB5, NETO1, SPOCK1, NAPG, ADCY2, ATP5F1B, UGCG, PPA2, NPAS1, ETV2, SYT6, ANKRD24, DNAJB14, NDUFB2, FOXG1, G6PC1, CDS1, COX7B, CHM, FTO, FN3K, PIP5K1B, OPTN, NAP1L3, CIT, HTR5A, IMPDH1, HCRTR2, SNX10, FREM1, APOH, WNK4, TOMM40L, MORC1, NSF, TRHDE, DEXI, GJD2, CLDN1, G0S2, TAS1R1, ABCB9, HTR7, KLHL40, CCDC68, CENPA, CORO6, MYCN, ABCA6, NDUFB9, ACSL1, EPS8, MAN2A2, CIDEA, LRRTM2, QRFPR, OSBPL10, NRIP3, SETD7, DLX1, NEU1, SLC29A2, STAU2, IMMP2L, EMC4, SEMA3C, MYH7B, TLCD4, PRELID3A, RASSF3, OSBPL3, FMO1, NEFH, LRRC38, OR8K3, CCDC178, CDS2, IL12RB2, C11orf68, SFXN4, MKKS, CD46, PCDHB4, ADARB2, CYP26A1, CCSAP, SLC25A23, RGS8, RGS16, TOM1L2, CLEC16A, ELOVL4, PVALB, GPD1L, CYC1, NCALD, UAP1L1, NRTN, FNDC5, SATL1, NR2F1, CBX4, CXCL14, GARNL3, LIN52, GALNT14, CCDC85B, ASCL3, C9orf50, GLDN, ARFGEF2, ARK2N, RHOF, PGLYRP2, MROH1, SLC18B1, ATP12A, CPTP, MYO5A, PPP1R2, CILP2, KYAT1, MAPK9, SYT8, VEGFB, TRPM2, COL25A1, DCAF12L2, C16orf86, GDF6, KLHL29, TARBP1, CDKL5, ATP6V1G2, SEL1L3, CHRNB4, HYCC2, KIF5C, ILRUN, FGF11, LUZP1, TBC1D9, COL19A1, COX6A2, EYA4, FNDC10, GZF1, SULT1E1, GPR151, HHATL, ACYP1, OXR1, FGF12, NUDT19, SLC22A13, ADRA1B, NFKBIB, CPLX3, DBP, SYN2, MED9, MKRN3, ENOX1, MRM2, KAZN, SPTB, CNGA4, SCN4A, ATRNL1, UBXN2A, GPX4, LYRM4, NAA20, DNAJC4, SLC35E2B, PURB, PROK2, PCDH18, DGKG, EFCAB6, CHRNA2, ANK1, BSN, SLC30A4, VSIG1, HDDC3, GNL1, JRK, GIPC2, VIP, MAP4, TMEM65, CUZD1, AAK1, SPATA32, SGIP1, NYX, WBP2, ABHD12, APBA1, CD164L2, AMH, AHRR, GAD1, SCN1A, SLC25A5, OR2F2, SFXN3, ATXN1, TPBGL, PFKM, ZNF382, PHKA2, RAB6A, CPLX1, VPREB3, KRT5, PRKAR1B, BAIAP2L2, MTFP1, RAB42, DYDC2, CDH9, IFIT2, PPP6R2, WNT5B, CRLF2, CAMK2N2, ITPKC, TMEM178A, IL40, STXBP5L, NPNT, ATXN7L3, LYPD6, TBL1X, C6orf163, TMEM169, DPP10, SAMD4A, CAV2, SLC6A15, TMEM185A, NXT2, TMEM121, OXTR, LHX6, PLPPR5, SLC24A2, MGRN1, HLF, SULT4A1, SOCS5, DYNLL2, VSTM2L, FRMPD1, ATP6V0D1, GALNT18, DAB1, MINAR1, MYO7B, CHAC1, SLC45A4, VAMP1, GXYLT2, LRP12, ZNF536, DDR2, SLC9A7, C8orf34, IBSP, RABEPK, TRPT1, SLITRK3, ATP1A3, FRMPD4, PTPN20, BEND6, GHITM, RPH3A, CCBE1, KCTD16, LTBP2, SH3BGRL2, SERP2, NPY5R, ANKRD34B, PRSS8, SCN2B, STXBP6, ARL5A, ARL4C, NDUFS7, AVPI1, LMBRD1, NDUFA10, NDFIP1, SHROOM2, PROX1, SNAP47, TM6SF2, BNIP3, DLEU7, SMYD4, ARHGAP15, NPSR1, GRIN1, APOC4, ANGPTL3, KCNH7, SRGAP3, SLC2A8, KCNS3, NECTIN4, SYNJ1, NDUFS2, UHMK1, ATP6V0E2, TIAM1, DLG3, BARX2, C1QTNF1, ADSS1, OSBPL2, ELMOD1, LURAP1L, SLC19A2, ACO2, C11orf52, LYSMD2, CITED4, MTUS2, GP2, WNT7A, PRKX, EFHD2, CNNM1, GABBR2, CORT, SOX1, STARD5, TRAK2, MAGI1, MACROD1, MYL1, PITPNA, TNFRSF13C, RAB6B, MON1B, IL5, CBX6, TCP11L2, SORCS2, GYS2, NOL3, FUT2, HS3ST1, HTRA1, SPRING1, PDE5A, AMN, NUDT18, VGF, PTPRN2, BBS1, ELAVL2, PPM1J, AFAP1, COL14A1, SOBP, STK32C, LGI2, PRKAR2B, CRTAC1, UPK2, TCF4, STXBP1, SSTR1, ABCC8, ATP5F1D, RAP1GDS1, RITA1, GNAS, PPM1E, PCDHA5, SNAP91, GNG2, PEX10, EPS15, TMEM179, AGTR2, SRPK2, TAF10, AP1S2, B3GAT3, KIFC2, HABP4, NR2F2, KCNC1, LAYN, TP53I11, LRSAM1, SLITRK4, ACHE, MYH4, CPLX2, BRI3BP, ACTR1B, MTSS2, GRPR, ZNF726, WDR37, EPHX4, CYP11A1, ARTN, OXCT1, KCNS2, SLC36A1, EXTL2, SOWAHB, TPRG1, SMIM13, EEPD1, DBT, SNX8, KLHDC1, EFR3A, ENPP5, NUDT22, MYBPC1, IGSF8, RNF207, ARL4D, ALCAM, CHRM3, WNT2B, CLIP3, EVA1C, SMAD9, RAB4A, GRIN2A, RO60, LAPTM4B, KCNJ11, FXYD6, ELMO1, CYRIA, PPIF, CADPS, GPR135, SPRY3, DRC5, NECTIN1, WEE1, PDXP, NOG, PCDHB6, SPX, CYP46A1, NRG3, MYO3B, GRIA1, DPYSL4, SYP, PPP1R3B, SLC29A1, NALCN, NCOA1, LGALS12, SMYD2, FOXRED2, UBE2M, ALDH3A1, ARID5A, IQSEC1, C11orf87, TTLL7, KCNJ12, FGF13, ST6GALNAC6, RIMS4, PCDHB3, UBALD1, SGTB, SPHK1, NR1D2, SEPSECS, VSTM2B, RASL10B, ADCY8, VSNL1, SLC13A1, CCNA1, KCNIP2, ZFYVE9, PC, KLF12, C1orf216, MAPK8, MTHFD1L, HRH2, RAB20, ATP5F1A, NKX2-6, NDNF, HAPLN1, DZANK1, LYPD6B, KCNQ5, RGS12, PPP3CC, MAP1LC3A, POPDC2, TBC1D8B, CCDC85C, RHBDL1, AP4S1, UTS2R, TCEAL5, ABHD18, PLVAP, AQP6, KCNK3, STEEP1, CEND1, PRRT4, CLSTN2, ZFP30, NECAP1, ISCA1, SHISA9, LANCL1, GOT2, ATP1B1, CNR1, PTPRT, DTNB, PGAM1, RASSF2, SEPHS2, LGALS1, SLC32A1, NKIRAS1, GNA14, FGF22, EPGN, SLC7A8, DSG3, CPA2, RGS6, MGAT5B, MFAP3L, COPG1, HTR2A, CHMP2B, NEURL2, CTRB2, PTGER2, ANKRD29, BOLA3, SNAI2, CPNE2, SST, RAB27B, PRMT9, DTNA, RWDD3, MMP7, KIT, TNFRSF12A, SLC35F4, TMEM108, LYSMD4, SEMA5A, TSPAN5, CHGA, VSTM5, PACSIN2, GAS2L2, TMEM132D, PLCD3, GABRA1, MPC2, HOXD1, YPEL3, ACOT13, LBH, SNPH, NAV3, SLC6A17, WWOX, SYT13, RAB3C, ELL2, CADPS2, UBE2QL1, WDR45, PPP1R37, PLG, SCAI, KCNK1, MAPRE3, ARHGEF3, GPR12, NFKBIE, HMGB4, NECTIN2, ADAR, DYNC1I1, DNM1, MOB1B, TCERG1L, PNPO, ZNF804A, TMEM70, ATP6V1B2, NRSN1, ASIC2, RELN, B3GALT2, VWA5A, TMEM266, TMEM213, CHRNA5, MOCS3, MAN1C1, ABTB1, SDR39U1, PKM, SYNGR3, CTNND2, BCL2L2, CCR10, AKAP7, PDE11A, PITPNM2, KIF5A, SATB1, MID2, MRM3, COXFA4L3, CHST7, WNT5A, CYGB, SRCIN1, SLC4A3, GFOD1

Column: 41380_2022_1621_MOESM2_ESM.xlsx-S1-gene_sets-Medium_Spiny_Neuron
Caption: All **1**  Supplementary tables
Genes (1596): ADRM1, TLE4, ABI1, RETN, PRKCZ, ARL14, GRIA2, NIPAL3, CACNA2D3, CDK5R1, SH3GLB2, CSNK1G1, PCDHB14, HLF, TRAPPC6B, GSK3B, ATP1A1, SCN1A, ATPAF1, PENK, SYT5, CNNM1, CREBBP, APP, ADRA2C, SMAD3, ZFHX2, HLCS, ARL14EP, PRRT2, ZNF605, HELZ, GHITM, MAST3, B4GALNT1, EEPD1, RPS19BP1, ZNF467, ACTR3, RTN4, INF2, FAM78B, RMND5B, EYA1, ARHGAP10, STC1, ALDH1B1, MAN1A1, BRAF, THY1, LDOC1, CAP1, RPS6KA5, LETM1, ZFYVE28, HS3ST4, KEAP1, UBXN2B, SMG7, LRFN3, PIK3CB, C2CD5, ARC, ELAPOR1, ROBO2, SYCP2, TINAG, NT5E, DBNDD2, MINK1, YWHAZ, TIAM2, TOMM20, IRF2BPL, SELP, DEK, ANKRD37, INO80, SCN2B, TRPC4, DPF1, PPP2R5A, PLA2G4E, ACTL6B, ERI1, ID4, PARD3, STRN, GRM5, DLX6, CELSR2, BCAS3, FAM216A, RREB1, ROBO3, PIK3C2B, ACTR3B, SIPA1L1, CHST1, PCDHGB4, AFM, CHD2, PDE2A, NUP58, GAS7, FHIP2B, CEP126, CD47, RAD51, LIF, PPP1R2, ATP2A2, NOL4, MAN1A2, CBX8, SRPK1, LRATD2, MEF2A, GSG1L, CBL, TAOK1, ENTPD1, PRR7, CEP83, FLRT3, KAT2A, CPNE5, KIAA1549L, AP4S1, ZNF574, STXBP5, SLC8A3, TAF4, CLPTM1, CNTNAP3, PPP1R13B, TOMM34, TEX15, SORCS1, XKR6, BCL11B, URB2, RTN4RL1, ITPRIP, ISCA1, H2BC12, SYNDIG1L, ZSCAN26, TLE1, GABRD, KDM7A, METTL4, FAM174A, SEZ6, THAP4, PIP4K2B, ASPHD2, SCN2A, MRM2, SPIC, ABCD2, LGI2, THAP7, UTP25, NETO1, DOK4, RAP1GAP, DSEL, ITM2C, STUM, CTDSPL, SH3BGRL2, SLC25A33, RASGEF1B, SPPL2A, SGPP2, SLC35E1, SAMTOR, MXRA8, GRM7, JAK2, NCDN, ITGA5, LRATD1, CHMP1B, LIMD2, GPHN, PTGFR, PGAM2, CCSAP, ADORA1, CA7, TMEM132A, NLGN3, ARHGEF17, TTC7A, SHKBP1, CCDC85B, UBTF, LMO2, RRP12, R3HDM4, DHX36, AQR, PGBD5, PDZD2, STXBP5L, SERTAD4, NEU2, FAM135B, TCEAL5, MEF2D, FCHO1, ANK3, ZKSCAN2, MAP6D1, ATP6V1D, GRIK3, RXRG, CORO2B, TMEM154, TTYH1, DMKN, COL4A3, GCLC, HHIP, SERTAD2, RXRB, MAPK4, MRPS30, CAMK2N1, CNOT7, SETD3, SERPINA9, MCM3, SIK2, PHYHIP, PRELID3A, WDR54, MTCL1, VKORC1L1, TUBA4A, NEURL1, SORCS2, PSIP1, MYH6, MED13, IRAK1BP1, PLPP6, PPM1D, MRAS, SLC35C1, CA12, ZNF609, CACNG3, DCPH1, ADSS2, GCC2, ARL4D, COX11, SLC7A4, ABLIM2, LTA, MRTFB, F8, KCNIP3, MXD4, EGR2, MED13L, MPL, IPO13, EGR4, NEDD4L, GRIPAP1, ADGRB1, CALN1, HLA-DQB1, SLC2A3, MATK, SSBP4, SMAP2, FAM53B, CYP2S1, WNT2, ZFC3H1, CRACDL, PCMTD1, RAPSN, ADORA2A, ZNF672, INPP4A, THUMPD2, LRP1B, GRINA, ZBTB7A, TENM3, TRMT61A, SLIT3, RAB3IP, GPR6, ZDHHC7, SHF, SHFL, MYO3B, GAB3, BBX, CACNB4, FBXL16, FBXO32, SYNPO, LRRC10, TESC, LCOR, C10orf90, TASP1, TAC1, INO80D, HINT2, PCSK7, TADA3, SLMAP, JADE2, CRISPLD1, CKM, ITGB3, CLIP4, SCRT2, DAB2IP, PDP1, CHN1, EXTL2, HEY1, RAB28, KIRREL1, DRD2, SAMD1, FAM171A1, GAMT, VTI1B, DLX5, AMER2, SLC35B4, LDB3, NDRG4, AP1S2, DTNB, DLG4, PNO1, FBXL3, NRDE2, PLPPR4, ICAM5, IP6K2, SEMA3E, CLEC12A, RHOBTB2, AP2A1, PPP2R2D, FRRS1, INHBA, ANKRD13A, APOO, ZBTB43, TARS3, CCDC107, TCTN3, ANO3, MPV17L, PTPMT1, IDO1, ZNF354A, FOXF1, TFB2M, SLC35D3, CRY2, NKAIN2, EPHA7, GNG7, SCARB1, CCDC112, SENP2, OTUD4, C4orf46, TBC1D20, LMTK2, RELN, CNOT6, ZBTB38, SCN3A, CROCC, AFTPH, AKAP10, TBC1D4, DLG3, PCP4, SLC6A6, DIRAS2, ST6GALNAC5, MOCS3, HELB, PJA2, KCNQ1, JADE1, RPS6KA4, MBTPS1, DQX1, BCR, KDM4B, CBX6, TCF20, SPINT1, B3GNT2, CHAD, GOT2, OBSCN, CISH, DOCK10, AGGF1, GABRG3, RYR3, UBOX5, DNAJC25, ENC1, RILPL1, PDZD7, CDH9, ATXN1L, KLF5, IPPK, ANKRD17, CCND2, TSHZ1, HPCA, PTCHD1, CBR3, CD3E, AMMECR1, GMPR, PLEC, ADGRL1, ADAM22, SYT6, FYCO1, RUNX1T1, MICU1, C1GALT1, MYADML2, PPP1R1B, DUSP3, SLK, KCTD8, MTDH, MDGA2, KIAA1143, AHCYL1, AJAP1, RPUSD1, MCU, RFX1, ONECUT2, MEAK7, SPATA2L, SRPK2, SCRN3, GAD1, TMCO6, NAB2, DOCK3, AVPI1, PIAS1, ADD1, MAPK1, PMEPA1, ATXN1, ZFYVE1, GRM3, KSR2, GLCE, RIMS2, RNF44, TPST1, DHX32, LRRK2, RBM48, PTPN4, ARHGEF9, JPH4, NDUFS3, H2AJ, KCNA2, WASF1, B9D2, CDK5R2, WDR83OS, SYT12, PPARGC1B, SLC4A4, SLC41A1, SYT3, CACNA1I, ZNF746, ZNF239, AGO4, MALT1, FAT3, RAB11FIP3, PPP1R12A, FLYWCH1, CDPF1, SH3BP1, SCN8A, OAZ1, PPP4R4, GRM1, IER5L, SMARCD1, ZMAT3, USP3, NALCN, GPR3, KITLG, RNF112, SH2D5, RBP4, GALNT18, AKAP5, FAM163B, NOL6, SP2, SYTL5, PDE1B, DUSP14, GRID1, ACADS, ASIC1, AUTS2, GPRASP3, PKNOX1, CCNG2, GALNT13, RASGRP2, DDIT4L, RGS2, WWC1, SLC25A44, PFKFB2, TBC1D8, ZMYM3, CYP26A1, GLCCI1, FAM151B, RAPGEFL1, PTPRJ, NPHP4, CAMKV, ABI2, ANKRD33, SSTR5, SHISA9, PDE7B, MYO1B, TMEM185A, CHCHD10, FAM131B, TBCK, RAPGEF2, CADM2, NR1D1, RARG, THRB, TCEANC, SYBU, CCDC61, GLRB, SIK3, CNTN4, CLSPN, HACE1, KCNK2, SKIL, MN1, TTC19, CACNB2, FZD3, RIC1, NRN1L, TBC1D5, DAZ2, RGS14, PRKAR2B, CDC42EP3, STIM1, MICU3, LZTS3, STARD10, ACVR1C, UBQLN2, GNAO1, PIP5K1A, OSBP2, XRCC4, SIX3, LRRC4, PTK2B, ZSWIM7, RAMP1, KCNJ2, WIPF3, CDK19, GPR158, AFG3L2, TACC1, TAMALIN, METTL13, MPP3, BAIAP2, SOWAHA, LRRTM3, LYRM4, CNPPD1, PUS7L, ARHGAP20, CBX4, SLC12A5, LDLRAD4, TEX264, RGS4, SPINK1, PLD2, DNASE1, CX3CL1, GRIN1, WWP1, VDAC1, HTR1D, MFSD8, ANKRD63, GDPD5, PORCN, DYM, PLG, SMARCA1, FHIP1B, PEAK1, SKI, MAN2A2, MAP1A, C1QTNF4, CDH8, MLF2, ETV5, PLK5, MTPN, OCEL1, PSD4, PURB, GDNF, VRK1, KLF13, CDKN2B, TTC9, COX18, CCDC106, HIVEP2, SLC2A13, H2AX, ADCY5, ADGRL2, SRPRA, ARHGEF2, SEC14L1, SHISA7, NR1D2, PPP2R2C, CYRIA, PRIMA1, RPP38, KPTN, C9, TAF4B, DCBLD1, UPF1, PPT2, SPEG, RAB40C, TRRAP, SLC35F3, CTXN1, RRAGD, P4HA1, PRADC1, F11, DNAL4, CPPED1, TRAPPC12, ALCAM, THOP1, SEMA7A, FOXO6, THSD7A, DGUOK, LAMP5, RARB, IMMP2L, NR3C1, RGS9, OSBPL8, ANKRD33B, UBL3, RPRD1A, PITPNM2, CHRM4, CCDC15, ZNF770, SCN4B, ZSWIM6, ENTPD3, RIC8B, FAM222A, SLC16A6, INTS6, NDEL1, ABCB7, MRPL3, DESI2, NPL, CSMD1, ANKRD11, SLITRK2, LHFPL4, LONRF1, SPTBN4, ABCB4, CLVS1, BLTP3B, ZMYND11, GAS2L1, EPHA1, SPATA13, DKK2, ZNF706, CD302, TRAIP, SLC71A1, ACR, GTF3C1, CIPC, CNKSR2, DCAF6, NCKAP1, VSTM2L, DNAJC2, C7, KPNA4, PRKAG2, SHANK3, NLGN1, TLK1, PTEN, RNFT2, SUV39H2, KCNA4, PAQR3, WSCD2, TMTC1, TXLNG, FAM76A, KCNN3, OGA, HRAS, LRTM1, TMEM263, METTL9, AR, BTBD6, GPR155, SYNDIG1, PRKCE, CYP7B1, CPAP, TSPOAP1, CHST11, PGRMC2, ABI3, EML1, NEB, KCNIP2, HEATR5B, UST, SLC39A3, RNF6, ENTREP3, RERG, TMEM200B, AMZ1, LIN7B, PKIG, DNLZ, MAPKAP1, RCN1, SPTB, SRGAP1, AKAP8L, ZBED6, GPATCH8, CACNB1, NEXN, CDC40, EPO, FAM124A, SPRY3, SCN1B, PPP1R9A, DTNBP1, GPR61, RASGEF1A, GPR12, RGS20, GULP1, TMEM268, AP3D1, UBALD1, PTP4A3, AKT2, ACBD4, CA11, COA5, ADGRB2, RNF166, PRSS2, TAGAP, EPOR, ZNF804A, MYH10, LRRC7, RBCK1, SGTB, CAMK1D, SYNPR, PLXNA2, ABCG1, EGR1, KYAT1, CPT1C, MME, CD27, TPD52L1, PSD, SMARCD3, ARHGDIB, COQ10A, BAG4, IL6, ACTR2, RABGGTA, SLC9A1, PRKCB, PDE8B, PLD5, NECAB1, ROCK2, SCRN1, TRPC1, COCH, PDZD8, FAM110B, ZNF385B, KCNJ11, RRP15, NAT14, SDHC, FNIP1, LPCAT4, RABL6, DIP2C, SYT2, COL6A1, HDX, MBNL2, RTKN, TRANK1, OTOF, DCLK1, MAP2K1, ANKS1B, LDB2, CLOCK, AGAP2, TSPYL5, SORBS2, PPARGC1A, PLPPR5, MMP17, DMTN, LYNX1, HTR1F, KCNT1, USP2, KLHL11, PDE1C, KCNA1, RNF17, ADAMTSL5, GLI3, HYCC2, KCNS2, EBAG9, VSIG1, NETO2, RUNX1, IGSF11, DAGLA, POP1, NCOA1, TTL, PPP2R2A, PLXND1, ZHX1, IL13, ENO2, ADD2, DUSP8, NECAB2, REM2, ZNF503, DHX29, ST3GAL5, AP1S1, CELF5, USP28, SH3RF3, CHCHD7, C6, PDPK1, RIN1, CSF2RA, ZSWIM5, EEIG2, ZNF236, TIAM1, MYT1L, CLIC6, MIER2, RBM24, PCDHB12, CFD, ITGAV, CNTN5, LMO4, LIMCH1, TRIM37, TMEM94, KCNH4, MGAT4B, GATC, FANCB, POU3F4, DPY19L3, HRH3, SOX8, MSRA, RBM34, H2BC15, KLHL13, AKAP1, SLC30A1, CREBRF, SFMBT2, PWWP2B, KCNF1, ETS2, CSMD3, PHF24, ERF, FUT1, RUNDC1, PDXK, SYNC, USP45, MAT2B, LRRC73, POLRMT, MCHR1, GFOD1, ZBTB45, PLXDC1, MANEAL, PLEKHA5, ASIC4, RASD2, RFX3, SNX27, KCTD1, MZF1, LMO7, CEP44, ZNF502, XPO7, TMEM158, CSF2, FBXL15, PPP2R5D, SV2C, TOP3B, ERLIN1, ZNF644, PRRT3, CNOT6L, CYFIP2, ANGEL2, KICS2, SNX14, MGAT5B, ATP2B2, INPP5A, CNNM2, C2CD2L, ACAP3, WFS1, P2RY1, RNPEP, NFS1, DDHD2, PPP1R9B, IVNS1ABP, ATOSA, ISG20, INPP5J, MAK, SP9, GPR18, FLRT1, GPM6B, HTR2C, SIRT7, LRRC1, DLGAP2, PTGES3L, ZC3H12C, DNAAF11, PER3, SPATA1, C19orf25, RTN4R, REEP6, FIG4, CNTNAP5, GUCY1A2, IFT57, NBEA, TDRD7, AGFG2, TPRG1, DCLK3, UBE2G1, MGAT5, SMPD3, MYH7, RASGRP1, USP31, KREMEN1, SLITRK6, HS6ST3, CRTC1, SORBS1, MEPCE, DTX3, ZNF831, MYO5B, FKBP5, CNST, SLC71A2, SOCS7, AURKA, SLC22A2, LGI1, WDR17, XRCC3, GRK5, SLC9A5, PLK2, TBL1X, AEBP2, HTR6, WDR45, N4BP3, NOC2L, MGAT4A, UTRN, MAP1S, POPDC1, ADAMTS3, SLC25A37, SAMD12, ZC3H6, GSG1, RORA, BOD1L1, AKAP11, NAA40, IL34, TMEM170A, SH3RF2, MARK1, ETNK1, MAPK8IP1, SLC4A3, GNB5, PRKCI, DPH6, JPH1, RYR2, ZDHHC14, TBCC, EPB41, MLH3, LRTM2, SLC22A1, ANXA6, LTN1, SLITRK5, CYGB, NXPE4, AASDH, EFCC1, ACVR1, ARHGAP32, ACTN1, KCNAB1, PHACTR1, PPP1R7, PELP1, TLN2, GP1BB, CTTNBP2, PSD3, AP1AR, ASH1L, KCND2, GABRA2, PTTG1, DLGAP3, GABRB3, MPPE1, CNTNAP1, CCM2, HLA-DMA, DACT2, NDFIP2, ATP8B2, BCL2, C1orf50, UFL1, PXDN, CACNA1D, HMGXB3, LPL, OGFRL1, PDE4DIP, CHRM1, PLCB1, NGEF, TMEM106B, H1-2, CLDN12, SCMH1, ADCY9, KCNV1, H3C3, ME2, FST, DNAH6, CD4, PRR5, LRRC10B, NSG2, HAS1, RNF144A, BOP1, GCNT2, KCNH1, PPP3CA, TRPS1, ZNF385A, SLC24A2, MARCHF4, TMEM240, KIRREL3, CKB, PCDHB5, ABAT, NHLRC1, BRINP1, ABRA, FBXW2, MPPED2, EMC4, MACROD2, ZBTB25, GRAMD1B, FUT9, GRIN2B, FOXG1, SPRED2, PTPN5, CAMKK2, ASB2, SLC32A1, FBXL18, CDK17, SIRPA, ARG2, SLITRK4, CHMP3, SEPHS2, SMG5, UNC13C, FOXN2, RAB11FIP2, PDE10A, GPR88, MAP3K13, ACY1, CAP2, ELMO2, COBL, GNB2, PCDHB6, FAM120A, RBM15, DPP9, JPH3, KYAT3, MCTP1, CALML3, SNN, APLP1, MMP2, GRIK2, C11orf87, FRRS1L, GPRIN3, ACTN2, ACE, STARD3, RMND5A, ARF5, CALB1, TMEM41A, NGFR, KCNJ4, SEMA3A, BLM, HERPUD2, FRMPD4, GFRA4, KCNQ5, OGFR, SPRED1, OXLD1, KCNB1, ICA1L, MED1, TBC1D2B, SLITRK3, AHDC1, ATP5MF-PTCD1, TAFA5, CACNA1C, MSH3, SMAD7, FSTL4, THEM6, STRIP2, UPF2, CEP19, REPS2, SLC30A4, TUSC3, PPP3R1, RC3H2, TYRO3, SLC24A4, FUOM, TMEM143, DNAI4, BCOR, RNF103, ZNF226, RPRML, ASB11, ITGB1BP1, PRKCH, PHEX, F2, PPP1CA, DBP, TSLIG3C, ZNF180, TEF, OPALIN, EML5, PPP1R1A, GABRA4, PTPN11, DGKI, GPR26, DACH1, RPH3A, ADGRB3, KIAA0232, SLC25A23, KY, ATF7, DLG2, CYLD, SRRT, BMAL1, CYP46A1, NTM, CELF2, PPP6R1, TRIM46, ABCB9, MAN2A1, TAF3, KCNQ3, BSN, SNTB2, SLC8A2, SOCS2, ORAI2, STIM2, ADCY3, COQ8A, ACVRL1, ARPP21, PARS2, C5orf22, STXBP2, RBMS1, CD6, PTPN7, ARHGAP33, RGS7BP, FKBP1A, RNF150, ZFP3, CPLX2, EHHADH, EPHX4, HS6ST2, CHD1L, ARF3, ST8SIA3, ZNF205, IL10, RAB40B, DEPTOR, NRG2, SPTBN1, ENPP5, FGF3, STK32A, LRP12, STK26, ADAM23, FKTN, ZBTB8A, ADISSP, TOMM70, RASL10B, ME3, SPRY2, ERBB3, RCOR1, ZDHHC13, GNAL, AP3B1, ZKSCAN8, MPZ, PELI2, PIANP, BOLA1, TIGD2, LANCL1, TGFA, KCNK1, VLDLR, RBFOX1, TRIM9, EPHB1, CDKL5, ZNHIT1, PRMT8, GIPC2, PCDHB8, TMEM68, LRRC49, ANGPTL6, CRYBG3, ATL2, YPEL2, ITPKA, KCTD17, ZNFX1, RSBN1L, SRM, TCP11, IKBKB, CIT, CCR6, RNF26, ACAP2, HTR4, JAKMIP1, PLCL2, NR3C2, ADO, GPD1, ARPC2, RAD54L, FBXO41, PI4KA, PDK3, CTCF, HTR1B, GASK1B, LRRC20, IL1RAPL1, LRRC4C, SUN2, LENG9, PPP1R16B, BRMS1, ARPP19, GATAD2B, CCNYL1, IL17RC, DRC1, VPS18, LINGO2, RGS8, NTRK3, LINGO3, ARGLU1, NFYC, KIF17, TMOD1, AFF3, CHSY3, SPOCK3, BLTP1, GPX6, TMEM132B, SCUBE3, MBD2, CCDC92B, NIN, DOC2B, EPM2A, DDN, TDRP, CAMK4, SIPA1L3, GOLGA4, ERCC6L, RAP2B, DGKH, GRIA3, CALCOCO1, PCSK2, RGS7, BCL7B, ATG9A, UNC79, EEF1A2, DOCK4, CNIH2, NPAS2, EPHA8, B3GALT5, SLC22A3, DGKB, SMAD4, TSPAN7, MEI4, NHSL2, RHBDL3, UNC13A, PRKACB, RASGEF1C, ZMYM2, BAHD1, RGL1, GPR146, VGF, CYRIB, PCNX2, PLPPR1, MLLT6, TRNP1, DYRK1B, SCAMP1, ZNF365, OSBPL3, GRID2, LRRTM1, KAZN, TAB2, CARNMT1, NFATC2, DGAT2, C1QTNF12, CDK13, FRAS1, CACNA1E, ANKRD49, KCNQ2, HECW2, AGTPBP1, ZNRF1, ELK1, MAP7, RYR1, KLF9, SLC16A7, EPHA4, DZIP1L, SEPTIN5, PPTC7, RRM2, GABARAPL1, SMIM14, ATP6V0C, LACTB, RAB39A, EFNB2, NUCB2, KCNMA1, PCDHGC5, GDA, GMEB1, MISO1, MMD, CACNA1H, DRD1, KDM3A, CUL5, ARHGEF3, FOXO1, DAPK1, KCNH3, MYPOP, HOMER1, SESN3, LRBA, LYST, PIK3R4, FGF14, CHST15, CAMK2B, SGCZ, STK32C, GRIK5, PPP3CB, IGHMBP2, ARAP2, BTBD16, LSM14B, ADPRS, KLHL29, ECSIT, HS3ST5, PDE4B, CHD4, CLDN2, FILIP1, ATP23, MEIS2, TRERF1, ITPR1, ANO2, CLMB, SLC25A16, ITGA9, ATP2B1, AREL1, ELMOD1, BAG5, SNX25, KLHDC9, BDP1, SH3PXD2A, CYB561D1, MLLT10
